Paper: PMC8572075
Gene lists read by software from the paper's tables and supplementary files (Rummagene). Names were converted to human gene symbols, whatever the organism studied; row order is not kept.

Column: 13244_2021_Article_1105.nxml--Database; 13244_2021_Article_1105.nxml--Center
Caption: validation set consisting of 4220 patients (projections) was 0.96 ± 0.016 (Q1 = 0.95, Q**3**)  The error and difference between the lung segment and the scan range selected by the technologist (Human) and DL networkHumanC1C2C3C4C5C6C7C8C9C10D1D2D3C9-Scout viewC8-Scout viewC4-Scout view
Genes (10): C12orf57, C2, C3, C4A, C5, C6, C7, C9, DIO2, DIO3

Column: 13244_2021_Article_1105.nxml--Unnamed_0
Genes (9): C12orf57, C2, C3, C4A, C5, C6, C7, C9, DIO3
